Paper: PMC9478861
Source: Rummagene, which extracts columns of genes from supplementary tables. Genes are given as human symbols even where the study used another organism, and not in the table's order.

Column: Table_1.xlsx-Sheet1-AARS2
Caption: metabolism–related genes from the Molecular Signatures Database (MSigDB; https://www.gsea-msigdb.org/gsea/msigdb/index.jsp) and previous studies (shown in **Supplementary Table S1**)  Click here for additional data file
Genes (330): ABCD1 ABCD2 ACAA1 ACAA2 ACACA ACACB ACAD9 ACADL ACADM ACADS ACADSB ACADVL ACAT1 ACAT2 ACLY ACOT1 ACOT2 ACOT4 ACOT7 ACOX1 ACOX3 ACSBG1 ACSBG2 ACSL1 ACSL3 ACSL4 ACSL5 ACSL6 ACSM1 ACSM2A ACSM2B ACSM3 ACSM4 ACSS1 ACSS2 ACSS3 ADAMTS13 ADH1A ADH1B ADH1C ADH4 ADH5 ADH6 ADH7 AGK AIFM1 ALDH1B1 ALDH2 ALDH3A2 ALDH7A1 ALDH9A1 ATAD3A ATPAF2 B3GALNT2 B4GAT1 BCS1L C1QBP CA5A CALR CARS2 CD46 CFH CFI CHCHD10 CHEK2 CLPB COL4A1 COQ2 COQ4 COQ8A COQ9 COX10 COX14 COX15 COX20 COX4I1 COX5A COX6A2 COX6B1 COX8A COXFA4 CPT1A CPT1B CPT1C CPT2 CRAT CROT CRPPA CYC1 CYP27A1 CYP4A11 CYP4A22 DAG1 DARS2 DGUOK DLD DNAJC19 DNM1L EARS2 ECHS1 ECI1 ECI2 EHHADH ELOVL1 ELOVL2 ELOVL3 ELOVL4 ELOVL5 ELOVL6 ELOVL7 EMB ETFA ETFB ETFDH FARS2 FASN FASTKD2 FBXL4 FDX2 FKRP FKTN FLI1 FOXRED1 GAA GATA1 GCDH GFM1 GFM2 GOT2 GTPBP3 GYS2 HACD1 HACD2 HACD3 HACD4 HADH HADHA HADHB HBB HIBCH HLA-DRB1 HMGCL HPDL HS6ST2 HSD17B10 HSD17B12 HTRA2 INPP5K IRAK1 ISCA1 ISCU JAK2 KARS1 KCNN4 KY LARGE1 LDHA LIAS LIPA LIPT1 LIPT2 LONP1 LRPPRC LYRM7 LYST MCAT MDH2 MECP2 MECR MICOS13 MIPEP MPC1 MPL MRPL12 MRPL3 MRPL44 MRPS14 MRPS16 MRPS22 MRPS28 MRPS34 MT-ATP6 MT-CO1 MT-CO2 MT-CO3 MT-ND1 MT-ND2 MT-ND3 MT-ND4 MT-ND5 MT-ND6 MTFMT MTO1 MTRFR MVK MYC NARS2 NAXE NDUFA1 NDUFA10 NDUFA11 NDUFA12 NDUFA13 NDUFA2 NDUFA8 NDUFA9 NDUFAF1 NDUFAF2 NDUFAF3 NDUFAF5 NDUFAF6 NDUFB8 NDUFB9 NDUFC2 NDUFS1 NDUFS2 NDUFS3 NDUFS4 NDUFS7 NDUFS8 NDUFV1 NDUFV2 NFS1 NGLY1 OCRL OGDH OLAH OXSM PC PDHA1 PDHX PDP1 PDSS1 PDSS2 PET100 PET117 PEX11G PEX13 PEX14 PHKG2 PIEZO1 PIGA PITRM1 PLA2G6 PLEC PMPCB PNPLA2 PNPLA8 PNPO PNPT1 POLG POLG2 POMGNT1 POMGNT2 POMK POMT1 POMT2 PPT1 PPT2 PUS1 PYGL RARS1 RARS2 RB1 RHAG RHCE RHD RMND1 RNASEH1 RPS14 RRM2B RXYLT1 SCO1 SCO2 SDHA SDHB SERAC1 SFXN4 SIL1 SLC16A1 SLC16A3 SLC16A7 SLC16A8 SLC19A1 SLC19A3 SLC25A10 SLC25A13 SLC25A20 SLC25A26 SLC25A3 SLC25A4 SLC25A42 SLC4A1 SLC5A12 SLC5A8 SLC7A7 SOD1 SPP1 STAT4 SUCLG1 SURF1 SYNJ1 TACO1 TANGO2 TARS2 TCIRG1 TECR TET2 TIMM22 TIMM50 TK2 TMEM126B TMEM70 TP53 TRMT10C TRMT5 TRMU TSFM TUFM TWNK TXN2 UQCC3 UQCRB UQCRC2 UQCRQ USB1 VPS13A WARS2 YARS1 YARS2
